Paper: PMC13696728 (part 2 of 2)
Gene lists read by software from the paper's tables and supplementary files (Rummagene). Names were converted to human gene symbols, whatever the organism studied; row order is not kept.

Column: 41392_2026_2794_MOESM14_ESM.xlsx-ST13_1-CON_SC11
Genes (85): ABI1, ACOT7, ADCY2, ALDH1L1, ASB3, ATP1B2, ATP5IF1, ATP6V0C, BAG3, BBOX1, C10orf105, C1QB, CAB39L, CABLES1, CD163, CDH23, CDKN2D, CELF2, CFH, CHGA, CHI3L1, CLDN5, CLU, COX7A2L, DEPP1, EPAS1, EPHX1, FABP3, GABRB1, GJB6, GMPR, GPX3, HMGB2, HSPA9, ID4, IFI6, IFITM2, IFITM3, IL33R, LMO3, LRP4, MAOA, MCL1, MFGE8, MGST1, MT1X, NCAN, NDUFC1, NTRK2, NUPR1, OXTR, PBXIP1, PECAM1, PGM2L1, PPP1R1B, PPP3R1, RIDA, RYR3, S100A8, S100A9, SCG2, SEC14L1, SEPTIN6, SERPINA3, SLC14A1, SLC1A2, SLC4A4, SNAP91, SNCB, SNCG, SPARC, SPARCL1, STOM, SYTL4, TCAP, TGM2, TIMP1, TMPRSS5, TNFSF13, TRPM3, TSC22D1, UBE2I, UCHL1, VSIR, VSTM2L

Column: 41392_2026_2794_MOESM14_ESM.xlsx-ST13_1-CON_SC12
Genes (54): ABCG2, ALOX5AP, ANKRD13D, ANKRD18A, APOC2, ATP2B4, AZGP1, BMP7, BST2, C1QA, C1QB, C1QC, CD68, CD74, CELF2, CHMP4A, CHST3, CLDN5, DEPP1, EPAS1, EPHX1, ETS2, FCGR3A, FXYD5, GPIHBP1, GPX3, HAPLN2, HBA2, IFITM2, IFITM3, KNOP1, LCP1, LMO2, NPDC1, PCNX2, PECAM1, PHLDA3, PKP4, S100A9, SLC11A1, SNORC, TAP1, TBCD, TECR, TGFBR2, TGM2, TIMP1, TMPRSS5, TYROBP, UCHL1, VSIG4, VSIR, WARS1, YBX3

Column: 41392_2026_2794_MOESM14_ESM.xlsx-ST13_1-CON_SC2
Genes (231): ABCG2, ABI1, ACOT7, ACSS3, ADCY1, ADCYAP1R1, AHCYL2, ALDH1L1, ALDOC, ANXA2, ANXA6, AP3B2, APOC1, APOE, ARRB1, ASB3, ATP1B2, ATP2B4, ATP5F1B, ATP5IF1, ATP5MG, BAG3, BBOX1, BOC, BSG, BST2, C10orf105, C1QB, C1QC, C1R, C3orf70, CAB39L, CABLES1, CACHD1, CADPS2, CALY, CAPN1, CARMIL1, CASKIN1, CASTOR1, CAVIN2, CD151, CD163, CD320, CD34, CD53, CD68, CDH23, CDK14, CELF2, CFH, CHGA, CHI3L1, CHL1, CHMP4A, CHPT1, CKMT2, CLDN12, CLDN5, CLU, CNN3, CNTFR, COL5A3, CPLX2, DECR1, DEPP1, DHRS3, DKK3, DNAH7, DOK6, DPCD, EEF1A2, EHD1, EIF2AK2, EIF4EBP2, EMP1, EPHX1, ESD, ETS2, ETV1, FAM199X, FAT3, FCGR3A, FHL1, FXYD5, GABRB1, GAP43, GJB6, GMNN, GMPR, GPAM, GPRC5C, GPX3, GRAMD1C, GYG1, H1-2, HBA2, HIF1A, HMGB2, HMGCLL1, HOPX, ID4, IFI6, IFITM2, IFITM3, IFT22, IL33R, KCNJ16, KIAA1217, KREMEN1, LAMA5, LEPROT, LGI1, LHFPL1, LHFPL6, LMO3, LPCAT1, LPIN1, LRP4, LRRC8A, LYPD1, MAOA, MAP2, MAPK8IP2, MCFD2, MCL1, MFGE8, MGST1, MKLN1, MKNK2, MLLT11, MMP28, MORN2, MRTFB, MTHFD2, MYH10, MYOF, NCAN, NDUFA7, NDUFC1, NECTIN2, NIBAN2, NR1H3, NTRK2, NTRK3, NUPR1, OPHN1, OXTR, PAPLN, PARD3, PBXIP1, PCBD1, PCP4, PDLIM4, PECAM1, PITPNM2, PLAT, PPP1R1B, PPP1R3C, PRCP, PRICKLE2, PSMB9, PSMD4, RASL12, RBPMS, RGS6, RIDA, RYR3, S100A9, S1PR1, SCARA3, SCG3, SDC2, SEC14L1, SEC14L2, SELENOK, SEMA6B, SERPINA3, SERPINH1, SLC11A1, SLC14A1, SLC1A2, SLC1A3, SLC1A4, SLC24A4, SLC35G2, SLC39A12, SLC4A4, SLCO4A1, SMIM20, SMS, SNCG, SNORC, SPARC, SPARCL1, SPOCK2, SPON1, SRARP, STK32A, STOM, SYNE1, SYNGR3, SYT1, SYTL4, TAGLN3, TAP1, TAP2, TCAP, TCF7L2, TGM2, TIMP1, TMEM176B, TMPRSS5, TMT1A, TMTC1, TNFSF13, TPD52L1, TRAF3IP2, TRPM3, TSC22D1, TUBA4A, TUBB2A, TUBB2B, TUBB4B, UCHL1, UNG, VN1R1, VSIG4, VSIR, WARS1, ZNF219

Column: 41392_2026_2794_MOESM14_ESM.xlsx-ST13_1-CON_SC3
Genes (13): C1QB, CFH, DEPP1, HBA2, HBB, IL33R, S100A9, SERPINA3, SLC14A1, SNORC, TIMP1, TMPRSS5, VSIR

Column: 41392_2026_2794_MOESM14_ESM.xlsx-ST13_1-CON_SC4
Genes (24): ANXA2, C1QB, CD151, CD74, CFH, CHI3L1, DEPP1, GPX3, HBA2, IFITM2, IFITM3, IL33R, LMO3, MFGE8, NDUFC1, NUPR1, PCNX2, SERPINA3, SLC14A1, SNORC, TCF7L2, TNR, VSIR, ZFP36L1

Column: 41392_2026_2794_MOESM14_ESM.xlsx-ST13_1-CON_SC5
Genes (32): ATP1A3, CADPS2, CALM3, CHGB, CLSTN3, CPLX2, CYSTM1, DKK3, ENO2, GABRB1, HBA2, HBB, NSF, PRDX2, RHBDD2, RTN1, RYR3, SCG2, SLC14A1, SLC25A4, SLC6A3, SNCA, SNCG, SYNGR3, SYT4, TAC1, TAGLN3, TOMM5, UCHL1, VAT1L, VGF, ZCCHC12

Column: 41392_2026_2794_MOESM14_ESM.xlsx-ST13_1-CON_SC6
Genes (47): ALOX5AP, ATP2B4, BASP1, BCL6, BLVRB, BST2, C1QB, C1QC, CD151, CD163, CD34, CD53, CFB, CFH, CP, CSF3R, EDN1, FCGR3A, GPX3, HBA2, HBB, IFITM2, IFITM3, IL33R, LCP1, LEF1, LMO3, MRTFB, PERP, S100A12, S100A4, S100A8, SELL, SERPINA1, SLC11A1, SLC14A1, SLC25A37, SLC26A2, SNCA, SNORC, TAP1, TMPRSS5, UCHL1, VSIG4, VSIR, WARS1, YBX3

Column: 41392_2026_2794_MOESM14_ESM.xlsx-ST13_1-CON_SC7
Genes (25): ANKRD18A, ATP2B4, AZGP1, C1QB, C1QC, CHMP4A, CLEC16A, CNTFR, DEPP1, EPHX1, GPX3, HBA2, IFITM3, LMO3, NUPR1, PKP4, RYR3, SLC14A1, SNORC, TIMP1, TMPRSS5, TNR, UCHL1, VSIR, ZFP36L1

Column: 41392_2026_2794_MOESM14_ESM.xlsx-ST13_1-CON_SC8
Genes (232): A2M, A4GALT, ABCB1, ABCG2, ABHD2, ACSL5, ACVR1, ACVRL1, ADAM33, ADAMTS9, ADCY3, ALOX5AP, ALPL, ANO6, ANXA2, APOL1, APOL3, ATF6, ATP2B4, AXL, BAG3, BCAM, BCL9L, BEX5, BGN, BLVRB, BMP6, BMPR2, BST2, C1QA, C1QB, C1QC, C1R, C2CD2, CABLES1, CADPS2, CAPN1, CARMIL1, CAVIN2, CBL, CCN2, CD14, CD151, CD163, CD320, CD34, CD53, CD68, CD93, CEBPG, CFB, CFH, CFI, CHI3L1, CHMP4A, CHPT1, CLDN5, CLEC2B, CNTFR, COL1A2, COL4A1, COL4A2, COL5A3, COL8A1, COLGALT1, CP, CPLX2, CRIM1, CSPG4, CTSC, CX3CL1, CYBB, CYYR1, DEPP1, DLGAP4, DOCK6, DYNLT3, ECSCR, EDN1, ELOVL7, EMCN, EMP3, ENG, EPAS1, EPHX1, EPS8, ESAM, ETS2, EXOC6, F13A1, FCGR3A, FSTL1, FSTL3, FXYD5, GABRB1, GGT5, GIMAP4, GIMAP5, GIMAP6, GIMAP7, GIMAP8, GJB6, GNS, GPR4, GPRC5C, GPX3, HIGD1B, HM13, HOPX, ICAM2, IFI6, IFITM2, IFITM3, IGFBP2, IGFBP4, IGFBP6, IGFBP7, IL33R, ITGA1, ITGB2, KIAA1217, LAPTM4A, LEF1, LEPROT, LHFPL6, LMAN2, LMO2, LMO3, LPAR6, LPP, LRRC32, LRRC8A, LY6E, MAOA, MCTP1, MECOM, MFGE8, MGP, MKNK2, MOV10, MRTFB, MS4A6A, MYH9, MYO1B, MYO1C, MYOF, NDUFA12, NECTIN2, NIBAN2, NME1, NT5DC2, NXN, OMD, ORAI1, PALMD, PAPSS2, PARD3, PCBD1, PCDH1, PDCD4, PECAM1, PERP, PLAT, PLSCR1, PLSCR4, PPM1G, PRSS23, PSMB8, PSMB9, PTH1R, PTPRG, RAB13, RAPH1, RB1, RHOC, RIDA, ROBO4, RRAS, RYR3, S100A9, S1PR1, S1PR3, SDF2L1, SEC14L1, SEMA3G, SEMA6B, SERPINH1, SHE, SLC11A1, SLC14A1, SLC1A4, SLC38A5, SLC3A2, SLC7A11, SNCG, SNORC, SPARCL1, SPOCK2, SRL, STAB1, STK32A, STOM, SYNE1, TAGLN, TAP1, TAP2, TCN2, TEK, TGFBR2, TGM2, THSD4, THSD7A, TIMP1, TMOD3, TMTC1, TNFRSF1B, TNFSF10, TNFSF13, TP53, TPM4, TRAPPC5, TSC22D1, TUBA4A, UCHL1, VAMP5, VSIG4, VSIR, VWF, WARS1, XBP1, YBX3, ZNF366

Column: 41392_2026_2794_MOESM14_ESM.xlsx-ST13_1-CON_SC9
Genes (15): AZGP1, BGN, CD151, CLDN5, CSPG4, IFITM2, IFITM3, MYT1, PDGFRA, PECAM1, PKP4, SNORC, TMPRSS5, TNR, VSIR

Column: 41392_2026_2794_MOESM14_ESM.xlsx-ST13_1-PD_SC0
Genes (154): ACIN1, ADAM10, ADGRL3, AK1, AMIGO1, AMPH, APLN, ARHGAP1, ARHGAP23, ARL6IP5, ARVCF, ASIC1, ASPA, ATP5MC1, BPNT2, BRSK2, CAMK2N1, CNDP1, COL9A3, COPE, EML2, ENPP2, FBXL16, FBXO42, FBXO7, FN3K, FRYL, GABRG2, GDE1, GNAO1, GRIN2A, GSK3A, GSK3B, GSTA4, GTF2H1, GUSB, HACL2, HCN2, HNRNPA3, HNRNPH2, HSD17B4, HSPBP1, HTR2C, HUWE1, HYOU1, IDH2, IFT81, IGIP, IL1RAPL1, IMPACT, INSIG1, IPO13, ITSN2, JAK2, JUNB, KCNH2, KDM3B, KIAA1143, KLC1, KLF13, KLF9, KLHL4, KLK6, KPNA3, LONRF2, LRRTM2, LTV1, MCAM, N4BP1, NACAD, NCALD, NCOA7, NEFM, NEGR1, NOS1, NT5DC1, NUDCD3, OPALIN, OTUD7A, PCBP1, PDE1A, PFN2, PGP, PHF1, PHF12, PIEZO2, PIGT, PIK3C2B, PIK3C3, PIP4K2A, PLBD2, PLCH2, PLEKHG3, PLEKHM2, PLP1, PSMD2, PTPRD, QKI, RALGDS, RAPGEF5, RASAL1, RNASE1, RRP1, SCARB2, SCN4B, SIRAL2, SLC17A6, SLC39A7, SLC45A3, SLC7A14, SLC9A6, SLCO1A2, SPNS2, SPOCK3, SPRYD3, SPTB, SPTBN2, SPTLC2, SRPK2, SSNA1, ST3GAL4, STARD3NL, STOX2, SYNJ2, SYT4, TAF11L6, TERF1, TF, THRA, TIMM44, TIMMDC1, TIMP2, TJP1, TMCC2, TMEFF2, TMEM106C, TMEM125, TMEM130, TMEM144, TPPP, TRAPPC10, TUBA1A, TUBB2A, TYMS, UBA2, VEZF1, VPS52, VPS72, VSTM2B, WIPF1, YPEL4, YWHAH, ZNF592, ZNF595

Column: 41392_2026_2794_MOESM14_ESM.xlsx-ST13_1-PD_SC1
Genes (18): ADM, CAMK2N1, FRYL, GNAO1, GPR183, HSD17B4, IGFBP5, INSIG1, JUNB, NR4A1, OPALIN, RNASE1, SLCO1A2, SRPK2, TAF11L6, TMEFF2, TPPP, VEGFA

Column: 41392_2026_2794_MOESM14_ESM.xlsx-ST13_1-PD_SC10
Genes (411): ABCA2, ABCA8, ACAP3, ACTN2, ACVR2B, ADAM10, ADAMTS4, ADARB2, ADGRL3, AGA, AGPAT4, AGTPBP1, AK1, AMER2, AMFR, AMOTL2, ANAPC5, ANKRD18A, ANKS1B, ANLN, APLN, APLP1, ARFGEF3, ARHGAP21, ARHGAP23, ARHGEF2, ARHGEF37, ARL2BP, ARL4C, ARL8A, ARNT2, ARRDC2, ARVCF, ASIC1, ASPA, ASPH, ATP11A, ATP6AP2, ATP8A1, ATP9B, ATRX, ATXN2, AURKAIP1, BACE1, BCAN, BEST1, BIN1, BOK, C21orf91, CALB2, CAMK2N1, CAPN3, CARNS1, CCDC50, CCNE2, CCP110, CD22, CDK18, CERCAM, CLDN11, CLDND1, CNDP1, CNP, CNTN2, CNTNAP4, COL9A2, COL9A3, COPE, COX6B1, CPAMD8, CREB5, CSDE1, CTNNA3, CYB5R2, DAAM2, DAPK2, DBNDD2, DENND2B, DIP2B, DIP2C, DOCK10, DSCAML1, EDIL3, EEIG1, EFS, EIF3L, EIF4H, ELAPOR2, ELMO1, ELOVL1, ENPP2, ENPP6, ERBB3, ERMN, FA2H, FAM107B, FAM124A, FAM131B, FAM222A, FAM90A1, FBXO32, FBXW4, FEZ2, FGD4, FGF1, FGFR2, FH, FLCN, FLNC, FN3K, FOLH1, FOS, FOXO4, FRMD4B, FRYL, FUT8, GADD45G, GAL3ST1, GAS7, GJB1, GJC2, GLDN, GNAI1, GNG4, GOLGA3, GPD1, GPR37, GRHPR, GRIN2A, GRM3, GTPBP2, HDGFL2, HES6, HHATL, HHIP, HINT3, HIP1R, HNRNPH2, HPS4, HSD17B4, HSPA2, HTT, HUWE1, HVCN1, HYOU1, IAH1, IBTK, IFIT2, IFIT3, IFITM10, IFT80, IGIP, IGSF8, IKBKB, IMMP2L, INF2, ING4, INPP1, INSIG1, INTS1, IPO13, IQCE, ITCH, ITGA2, ITPK1, IVD, JADE1, JAKMIP3, JAM3, JTB, JUNB, KALRN, KAT6A, KAZN, KCNH8, KCNJ2, KCNMB4, KDM4A, KIF13A, KIF13B, KIF19, KIF1C, KLF6, KLF9, KLHDC3, KLHL3, KLHL4, KLK6, LANCL1, LAYN, LDB3, LDLRAP1, LGR5, LIPE, LPAR1, LRP2, LRRTM2, LSS, MAP6D1, MBP, MCAM, MEIS1, MICAL3, MOBP, MOG, MOSPD2, MPDZ, MTMR7, MYH7B, MYO18A, MYRF, NACAD, NCALD, NCBP2AS2, NCKAP5, NCOA7, NDE1, NECTIN1, NFASC, NFIX, NKD1, NKX6-2, NR2C2, NSMCE4A, NT5DC1, NUCLEOLIN, OLIG1, OPALIN, P2RX7, PAIP2B, PAQR6, PAQR8, PCBP1, PCED1A, PCMTD2, PCSK6, PDCD6IP, PDE1A, PDE1C, PDE6B, PDE8A, PEX5L, PGAM2, PHACTR3, PHF19, PHLDB1, PIK3C2B, PIK3CB, PIK3R1, PIP4K2A, PLCH2, PLCL1, PLEKHG3, PLEKHH1, PLEKHM2, PLP1, PLPP2, PLPP4, PLPPR2, POGZ, POLK, PPP1R16B, PPP1R21, PREB, PRIMA1, PRKCQ, PRMT2, PROX1, PRPF8, PRR18, PRRG1, PRUNE2, PSMB4, PTPRD, PXK, R3HDM2, RAB1A, RAF1, RALGDS, RAPGEF5, RASA1, RASGRP3, RASSF2, RC3H2, RCOR3, REV1, RHOU, RICTOR, RNASE1, RNF115, RPP38, RTKN, RUFY2, SAP30BP, SAP30L, SART3, SCD, SEC14L5, SEMA3B, SEMA3C, SEMA4D, SEMA6A, SEMA7A, SEPTIN2, SEPTIN4, SEPTIN8, SFRP1, SGK1, SGK2, SH3GL3, SH3PXD2A, SH3TC2, SHTN1, SIRAL2, SLAIN1, SLC12A2, SLC22A15, SLC24A2, SLC31A2, SLC44A1, SLC4A3, SLC5A11, SLC7A6, SLCO1A2, SLTM, SOD1, SOX10, SOX8, SPAG7, SPOCK3, SPTLC2, SRCIN1, SREBF1, SRGN, SRPK2, SRPRA, SRSF4, SS18L1, SSPN, ST18, STAMBP, STAT2, STIM1, STK11, STMN4, STRN, STXBP6, SYNJ2, TAF11L6, TAF11L8, TECPR2, TERF2, TF, TGFB3, THBS2, THRA, TIMM44, TIMM50, TIMM8B, TIMP2, TIMP3, TJAP1, TJP1, TLR4, TMC6, TMCC2, TMCC3, TMED7, TMEFF2, TMEM106B, TMEM125, TMEM130, TMEM140, TMEM141, TMEM144, TMEM147, TMEM14C, TMEM165, TMEM178A, TMEM59, TMEM63A, TMEM98, TMTC2, TMTC4, TP53INP2, TPPP, TRIM2, TRIM59, TSPAN15, TTLL7, TTYH2, UGT8, UNC5B, UNC5C, USP16, VMAC, VPS13C, VRK2, VSTM2B, VWA1, VXN, WASF1, WIPF1, WSB1, ZEB2, ZNF146, ZNF536, ZNF554, ZNF592, ZNF595, ZNF652

Column: 41392_2026_2794_MOESM14_ESM.xlsx-ST13_1-PD_SC11
Genes (252): ABCA2, ACIN1, ADAM10, ADAMTS4, ADARB2, AGPAT4, AGTPBP1, AIF1L, AK1, AMER2, AMFR, ANK3, ANLN, APLP1, APOD, ARHGAP1, ARHGAP23, ARHGEF2, ARIH2, ARL6IP1, ARL6IP5, ARL8A, ARPC5, ASPA, ATP11A, ATP6AP2, ATP8A1, ATP9B, AURKAIP1, BACE1, BCAN, BPNT2, BTBD3, C21orf91, CA2, CAMK2N1, CAPN3, CCDC50, CD22, CD9, CLDN11, CLDND1, CLMN, CNDP1, CNP, CNTN2, CNTNAP4, COL9A3, COX6B1, CTNNA3, DAAM2, DBNDD2, DIP2B, EDIL3, ELAPOR2, ELMO1, ELOVL1, ENPP2, ERBB3, ERMN, EVI2A, FA2H, FAM107B, FAM124A, FAM13C, FBXL5, FBXO32, FER, FEZ2, FGFR2, FIS1, FN3K, FOLH1, FRYL, FUT8, GAS7, GJC2, GLDN, GLIPR2, GNAI1, GPD1, GPR37, GRM3, GSK3A, HABP4, HDGFL2, HDHD2, HECTD4, HHATL, HHIP, HSPA2, HTATIP2, HTRA1, IFI16, IFNAR1, IFT80, IGIP, INF2, INO80E, IPO13, ITCH, ITGAV, ITGB8, ITPK1, JAK1, JAKMIP3, JAM3, KAZN, KCNH8, KCNJ2, KCNMB4, KIF13B, KIF1B, KLF9, KLHDC2, KLHDC3, KLHL4, KLK6, KMT5B, KPNA4, KRIT1, LANCL2, LDB3, LGI3, LIPA, MAL, MAP6D1, MARCKSL1, MBNL2, MEGF10, MOBP, MPDZ, MTMR10, MYRF, NBR1, NFASC, NFIX, NT5DC1, OPALIN, OSBP2, PADI2, PAF1, PAIP2B, PAPSS1, PAQR8, PCBP1, PCCB, PCDH9, PCSK6, PDE1A, PEX5L, PIEZO2, PIK3C2B, PIP4K2A, PLAAT3, PLBD2, PLCL1, PLEKHA1, PLEKHG3, PLEKHH1, PLP1, PLPP2, POLR2A, PPP1R14A, PPP1R16B, PREX1, PRKACB, PRMT2, PROX1, PRPF38B, PRR18, PTPRD, PXK, R3HDM2, RALGDS, RAPGEF5, RASSF2, RC3H2, RCOR3, RHOU, RICTOR, RNASE1, RNF13, SAP30BP, SCARB2, SCD, SEMA4D, SEMA6A, SEPTIN2, SEPTIN4, SGK1, SGK2, SH3GL3, SH3TC2, SHTN1, SIL1, SIRAL2, SLAIN1, SLC12A2, SLC22A17, SLC24A2, SLC31A2, SLC39A7, SLC44A1, SLC4A3, SLCO1A2, SNX1, SNX4, SNX6, SOD1, SOX10, SPG7, SPOCK1, SPPL2B, SRCIN1, SRPK2, ST18, ST3GAL4, ST3GAL5, STAG1, STRN, STXBP3, SYNJ2, TF, TIMMDC1, TJP1, TMCC2, TMEFF2, TMEM125, TMEM130, TMEM144, TMEM14C, TMEM151A, TMEM59, TMEM63A, TPPP, TRAPPC10, TRIM59, TTLL7, TTYH2, TUBA1A, UGT8, UNC5B, UNC5C, USP16, VSTM2B, VWA1, ZDHHC9, ZEB2, ZFYVE16, ZNF146, ZNF652

Column: 41392_2026_2794_MOESM14_ESM.xlsx-ST13_1-PD_SC12
Genes (126): ADAM10, ADGRL3, ADM, AIFM3, AK1, ANKIB1, APLN, ARHGAP23, ARL6IP5, ASH2L, ATP11A, ATP6V1H, ATP9B, BBIP1, BPNT2, CAMK2N1, CCDC50, CDK2AP1, COPE, COX6B1, DMBT1, EFEMP1, FBXO45, FBXO7, FER, FN3K, FRA10AC1, FXR2, GADD45G, GDE1, GLIPR2, GLUL, GRIN2A, GSK3A, GSK3B, GUSB, HDHD2, HHIP, HNRNPH2, HPS4, HSD17B4, HSDL2, HSPA1A, HTATIP2, HTATSF1, HUWE1, IBTK, IGIP, IL1RAPL1, IMPACT, ING4, IQCE, ITGB8, ITPKB, IVNS1ABP, JTB, JUNB, KANK4, KDM3B, KIAA1143, KLC1, KLF9, KLHL28, KLHL4, KPNA4, LARP1, LRRTM2, MT-ND5, MTMR10, NR4A1, NT5DC1, OPALIN, OTUD7A, PAPSS1, PARP2, PCDH10, PDE1A, PDZD8, PFN2, PHF1, PIK3C2B, PLP1, POLK, PPP2R2B, PRMT2, QKI, RALGDS, RBP1, RC3H2, SAMD4A, SAP30BP, SCARB2, SDE2, SGCD, SIRAL2, SLC7A14, SLCO1A2, SNX4, SOCS5, SPAG7, SPTLC2, SREBF1, SRGN, SRSF4, SSNA1, ST3GAL5, STARD3NL, STAT2, TAF11L8, TESK2, TIMMDC1, TIMP2, TIMP3, TJP1, TMCC2, TMEFF2, TMEM125, TOP2B, TRPS1, TYMS, UBA1, UBE3B, USP2, VSTM2B, WIPF1, WWTR1

Column: 41392_2026_2794_MOESM14_ESM.xlsx-ST13_1-PD_SC13
Genes (14): ADAM10, AIFM3, GADD45G, HHIP, HIPK1, ITPKB, JUNB, OPALIN, PDE1A, PLEKHM2, RBP1, SIRAL2, STK11, THBS2

Column: 41392_2026_2794_MOESM14_ESM.xlsx-ST13_1-PD_SC2
Genes (520): ABCA2, ABHD12, ABHD17B, ACACA, ACAP3, ACER3, ACSL1, ACSS2, ADAM10, ADAMTS4, ADGRL3, AGPAT4, AHCY, AK1, AK5, ALCAM, AMER2, AMFR, AMOTL2, ANAPC5, ANGPTL2, ANKIB1, ANKS1B, ANLN, APLN, APLP1, APOD, ARFGEF3, ARHGAP1, ARHGAP21, ARHGAP23, ARHGEF2, ARIH2, ARL2BP, ARL6IP5, ARL8A, ARNT2, ARPC5, ASH2L, ASIC1, ASPA, ATE1, ATOX1, ATP10B, ATP5MC1, ATP8A1, AUH, AURKAIP1, AZIN1, AZIN2, BACE1, BAG6, BBIP1, BBX, BEST1, BOK, BORCS5, BPNT2, BRSK2, BTBD3, C21orf91, CA2, CAMK2N1, CAPN3, CARNS1, CCNE2, CCP110, CD22, CDH19, CDK18, CELSR2, CHADL, CLDN11, CLDND1, CLMN, CNDP1, CNP, CNTN2, CNTNAP4, COL9A2, COL9A3, COPE, CPEB1, CPNE2, CREB5, CXADR, CYB5R2, DAAM2, DAPK2, DBNDD2, DHCR24, DIP2B, DPYSL5, EDIL3, EIF3L, EIF4H, ELAPOR2, ELMO1, ELOVL1, EML1, EML2, ENDOD1, ENPP2, ENPP6, ERBB3, ERMN, EVI2A, FA2H, FAAH, FAM107B, FAM124A, FAM131B, FAM50A, FBXO32, FBXO7, FBXW4, FECH, FEZ2, FGD4, FGFR2, FIS1, FKBP15, FLCN, FLNC, FN3K, FNIP1, FNIP2, FNTA, FNTB, FOLH1, FOS, FRA10AC1, FRMD4B, FRMD5, FRYL, FUT8, FXR2, GAB1, GADD45G, GAL3ST1, GAS7, GDE1, GJB1, GJC2, GLDN, GLIPR2, GLTP, GNAI1, GNAO1, GOLGA3, GPD1, GPR37, GPR62, GRHPR, GRID1, GRM3, GSK3A, GSTZ1, GUSB, HAUS2, HAUS6, HDHD2, HEATR5B, HECW2, HERC4, HES6, HHATL, HHIP, HID1, HINT3, HIPK1, HIRIP3, HPS4, HPS5, HSD11B1, HSD17B11, HSD17B4, HSPA1A, HSPA2, HTATIP2, HUWE1, IAH1, IBTK, IDH2, IDI1, IFIT2, IFT46, IGIP, IGSF11, IGSF8, IKBKB, IL1RAPL1, IMPACT, INF2, ING4, INPP1, INPP5F, INSIG1, IPO13, ITCH, ITGB8, ITPK1, ITSN2, IVNS1ABP, IWS1, JAK1, JAKMIP3, JAM3, JPT2, JTB, JUNB, KAT6A, KAZN, KCNH8, KCNJ2, KCNK1, KCNMB4, KDM2A, KDM4A, KDM4C, KIAA0408, KIAA1143, KIAA1328, KIF13A, KIF13B, KIF19, KIF1C, KIF2A, KIF5C, KLC1, KLF13, KLF9, KLHL32, KLHL4, KLK6, KMT5A, LAMP2, LANCL1, LANCL2, LAYN, LDB3, LGI3, LGR5, LPGAT1, LRP2, LTBP1, MAL, MAP6D1, MBNL2, MCAM, MEGF10, MEIS1, MFSD6, MICAL3, MOBP, MOG, MOSPD2, MTMR10, MYO1D, MYRF, N4BP1, NACAD, NAV3, NBR1, NCAPH2, NCKAP5, NCOA7, NECTIN1, NFASC, NFIX, NIPBL, NKD1, NTM, NUCLEOLIN, OMG, OPALIN, OSBP2, OSTF1, OTUD7A, P2RX7, PACC1, PADI2, PAF1, PAIP2B, PAPSS1, PAQR8, PARP1, PAXBP1, PCCB, PCDH9, PCED1A, PCMTD2, PCSK6, PDE1A, PDE1C, PDZD8, PEX5L, PHACTR3, PHACTR4, PHAF1, PHF19, PI4KB, PICALM, PICK1, PIEZO2, PIGT, PIK3C2B, PIK3C3, PIP4K2A, PLA2G4C, PLA2G6, PLAAT3, PLBD2, PLCH2, PLCL1, PLD1, PLEKHA1, PLEKHG3, PLEKHH1, PLP1, PLPP2, PLPPR1, PLPPR2, POLK, POLR2A, POLR3E, PPFIBP2, PPP1R16B, PPP1R21, PRDM8, PREX1, PRIMA1, PRKCQ, PROX1, PRPF38B, PRPF8, PRR18, PRR5L, PRRC2A, PRRG1, PRUNE2, PSMB6, PTPDC1, PTPRD, PXK, QKI, RAB33A, RALGDS, RAPGEF5, RASA1, RASAL1, RASGRP3, RASSF2, RBM15, RBP1, RBP7, RC3H2, RECQL5, RHBDL2, RHOU, RICTOR, RMP64, RNASE1, RNF115, RNF125, RNF13, ROGDI, RRP1, RTKN, S100PBP, S1PR5, SAMD12, SAMD4A, SAMD4B, SAP30BP, SAP30L, SART3, SCAMP4, SCARB2, SCD, SDE2, SEC14L5, SEMA3C, SEMA4D, SEMA6A, SEMA7A, SEPTIN4, SEPTIN8, SGK1, SGK2, SH3BP5, SH3GL3, SH3GLB2, SH3PXD2A, SH3TC2, SHTN1, SIRAL2, SLAIN1, SLC12A2, SLC22A15, SLC22A17, SLC24A2, SLC25A13, SLC31A2, SLC35A4, SLC44A1, SLC45A3, SLC5A11, SLCO1A2, SLCO3A1, SLITRK1, SLTM, SMPD4, SNX4, SOD1, SOX10, SPAG7, SPATA13, SPG7, SPNS2, SPOCK1, SPOCK3, SPP1, SPTLC2, SRCIN1, SRD5A3, SREBF1, SRGN, SRPK2, SRPRA, SRRM2, SRSF4, SSPN, ST18, ST3GAL4, ST3GAL5, STAM, STAMBP, STARD3NL, STAT2, STK11, STK39, STMN4, STOX2, STRADA, STRN, STRN4, STXBP3, STXBP6, SVEP1, SYNE3, SYNJ2, TAF11L6, TAF11L8, TCIM, TECPR2, TF, TGFA, TGFB3, THBS2, TIMM44, TIMM8B, TIMP2, TIMP3, TIPARP, TJAP1, TJP1, TMC6, TMCC2, TMED7, TMEFF1, TMEFF2, TMEM125, TMEM141, TMEM144, TMEM151A, TMEM165, TMEM273, TMEM59, TMEM63A, TMEM98, TMTC4, TPPP, TPPP3, TRAPPC10, TRIM59, TSN, TSPAN15, TTLL7, TTYH2, TUBA1A, TYMS, UBA2, UBE3B, UGT8, ULK2, UNC5B, UNC5C, USP12, USP16, USP31, USP32, VEZF1, VLDLR, VPS26A, VPS4B, VPS54, VRK2, VSTM2B, VWA1, WASF1, WIPF1, WSCD1, ZDHHC9, ZFYVE16, ZNF146, ZNF536, ZNF592, ZNF595, ZNF652

Column: 41392_2026_2794_MOESM14_ESM.xlsx-ST13_1-PD_SC3
Genes (17): ADAM10, ARHGAP23, ARL6IP5, CAMK2N1, HDHD2, KLHL4, OPALIN, PAPSS1, PCCB, PDE1A, PLP1, RAPGEF5, RNASE1, SLCO1A2, SNX4, TF, VSTM2B

Column: 41392_2026_2794_MOESM14_ESM.xlsx-ST13_1-PD_SC4
Genes (40): AIFM3, AK1, ASIC1, ASPA, BPNT2, CCN1, CENPB, DUSP1, FGF1, GDE1, HHIP, HSD17B4, HTATSF1, ITPK1, ITPKB, JUNB, KCNN3, KIF1C, MEGF10, MT-ND5, NBR1, OPALIN, PLP1, PPP1R17, QKI, RALGDS, RBP1, RGS4, SAMD4B, SCD, SLCO1A2, SREBF1, TAF11L6, TF, TGFB3, THBS2, TMCC2, TMEM144, WIPF1, ZNF595

Column: 41392_2026_2794_MOESM14_ESM.xlsx-ST13_1-PD_SC5
Genes (144): ABCA2, ADAMTS4, AK1, AMER2, ANKRD40, ANP32B, APOD, ARHGAP21, ARHGAP23, ARHGEF2, ARRDC2, ASPA, ASPH, ATP5MC2, ATP6V1H, ATP9B, BCAN, CAMK2N1, CAPN3, CARNS1, CD22, CDC123, CLDND1, CNDP1, CNP, CNTN2, CNTNAP4, COL9A2, COL9A3, CSDE1, CTNNA3, CYP7B1, DAAM2, DBNDD2, EDIL3, EIF4H, ELOVL1, ENPP2, EVI2A, FA2H, FAM107B, FAM131B, FBXL5, FBXO2, FBXO32, FBXO7, FBXW4, FCHO1, FGF1, FMNL2, FNBP1, FOLH1, FRYL, FUT8, GPR37, GRHPR, GSN, HDHD2, HHATL, HIPK2, HSD17B4, HSPA2, HUWE1, IGIP, IGSF8, INF2, ITGB8, ITPKB, ITPRID2, JUNB, KCNH8, KIF13B, KLC1, KLK6, LPAR1, LZIC, MAP4K4, MARCKSL1, MBNL2, MBP, MOBP, MOSPD2, MT-ND2, MT-ND5, MTMR10, MYRF, NFIX, NUCLEOLIN, OPALIN, PADI2, PAIP2B, PAQR8, PCDH9, PEX5L, PHACTR3, PHGDH, PIK3R1, PIP4K2A, PLAAT3, PLD3, PLEKHB1, PLEKHG3, PLEKHH1, PLP1, PPP1R16B, PRMT2, PROX1, PRR18, PTPRD, QKI, R3HDM2, RAPGEF5, RHOU, RNASE1, SCD, SEMA4D, SEPTIN2, SEPTIN4, SH3PXD2A, SHTN1, SLAIN1, SLC44A1, SLC6A9, SLCO1A2, SOD1, SOX10, SPOCK3, SREBF1, SRPK2, ST18, SYNJ2, TF, TGFB3, TIMP3, TJP1, TM9SF2, TMEM144, TP53INP2, TPPP, VEZF1, VWA1, WNK1, ZC3H13, ZNF536

Column: 41392_2026_2794_MOESM14_ESM.xlsx-ST13_1-PD_SC6
Genes (207): ADAM10, ADARB2, AK1, AMFR, ANK3, ANKIB1, APLN, APLNR, APLP1, ARHGAP23, ARL2BP, ARL6IP1, ARL6IP5, ARL8A, ASPA, AURKAIP1, BAG6, BOK, BPNT2, BTBD3, CAMK2N1, CAPN3, CARNS1, CCDC50, CCN1, CCP110, CLDN11, CLDND1, CLMN, CNDP1, CNP, CNTNAP4, COL9A2, COL9A3, COPE, COX6B1, CSF3, CXCL1, CXCL2, CXCL8, DAAM2, DBNDD2, DIP2B, EDIL3, EGR1, EIF4H, ENPP2, FAM107B, FAM13C, FBXO32, FCGRT, FERMT2, FGD4, FGF1, FIS1, FN3K, FOS, FRYL, FUT8, FXR2, GAB1, GAS7, GJC2, GLDN, GPD1, GPM6B, GRHPR, GSTM3, HCN2, HDGFL2, HDHD2, HES1, HHATL, HHIP, HSD17B4, HTATSF1, HTT, HUWE1, IGIP, INO80E, INSIG1, IPO13, ITGB8, ITPK1, ITPKB, JMJD1C, JUN, JUNB, KAZN, KCNMB4, KDM3B, KIF13B, KLC1, KLF13, KLF9, KLHL4, KLK6, KRIT1, LANCL1, LGI3, LONRF2, MAL, MBNL2, MEGF10, MOBP, MT-ND2, MT-ND5, MT1M, MTMR10, N4BP1, NACAD, NBR1, NFIX, NR4A1, NT5DC1, NUCLEOLIN, OMG, OPALIN, OTUD7A, PADI2, PAF1, PAIP2B, PAPSS1, PAQR8, PCBP1, PCCB, PDE1A, PDZD8, PHACTR3, PHAF1, PICALM, PIEZO2, PIK3C2B, PIP4K2A, PLAAT3, PLBD2, PLCH2, PLCL1, PLEKHG3, PLP1, PPP1R16B, PREX1, PROX1, PRPF38B, PRR18, PSAT1, PSD2, PTPRD, PXK, RALGDS, RAPGEF5, RBP1, RHOU, RNASE1, RNF115, RRP1, SAMD4B, SCARB2, SCD, SELE, SGCE, SGK1, SH3TC2, SHC1, SIRAL2, SLAIN1, SLC12A2, SLC44A1, SLC45A3, SLCO1A2, SOD1, SPAG7, SPATA13, SPG7, SPOCK1, SRCIN1, SREBF1, ST3GAL4, ST3GAL5, STARD3NL, STAT2, STOX2, STRADA, STXBP6, TAF11L6, TF, TGFB3, THBS2, TIMMDC1, TIMP2, TIPARP, TJP1, TMCC2, TMED7, TMEM125, TMEM147, TMEM59, TPPP, TPPP3, TRPS1, TUBA1A, ULK2, UNC5B, UNC5C, VEZF1, VSTM2B, ZDHHC9

Column: 41392_2026_2794_MOESM14_ESM.xlsx-ST13_1-PD_SC7
Genes (50): AIFM3, AK1, ANKIB1, ARHGAP23, ARL6IP5, ASPA, BPNT2, CAMK2N1, CLMN, DBNDD2, EDIL3, FAM107B, FBXO32, FRYL, GDE1, GLTP, GRHPR, HHIP, HIPK1, ITGB8, ITPK1, ITPKB, JUNB, KCNMB4, KLF9, NBR1, OPALIN, OTUD7A, PDE1A, PIP4K2A, PLEKHG3, PLP1, QKI, RALGDS, RAPGEF5, RBP1, RNASE1, SCARB2, SLCO1A2, TAF11L6, TCIM, THRA, TIMP2, TJP1, TMEM144, TPPP, TUBA1A, VSTM2B, WIPF1, ZNF595

Column: 41392_2026_2794_MOESM14_ESM.xlsx-ST13_1-PD_SC8
Genes (303): ABCA2, ABHD17B, ADAM28, ADSS1, AGPAT4, AIFM3, AK5, AMER2, ANGPTL2, ANK3, ANKIB1, ANKS1B, APLN, APLP1, ARFGEF3, ARHGAP1, ARHGAP21, ARHGAP23, ARIH2, ARL8A, ASIC1, ASPA, ASPH, ATP8A1, AURKAIP1, BBIP1, BEST1, BOK, BPNT2, BRSK2, BTBD3, CA2, CAMK2N1, CAPN3, CARNS1, CCN1, CCNE2, CDC14B, CHADL, CLDN11, CLDND1, CLMN, CNDP1, CNP, CNTN2, CNTNAP4, COL9A2, COL9A3, COPE, CPS1, CREB5, CXADR, CYB5R2, CYP7B1, DAPK2, DBNDD2, DIP2B, DPYSL5, DUSP5, EDIL3, EEIG1, EGR1, ELAPOR2, ELMO1, EML2, ENPP2, ERBB3, ERMN, FA2H, FAAH, FAM107B, FAM124A, FAM131B, FBXO44, FBXW4, FGFR2, FIS1, FMNL2, FN3K, FNTB, FOLH1, FOS, FRMD4B, FRS2, FRYL, GAS7, GDE1, GJC2, GLDN, GLIPR2, GNAI1, GNAO1, GPD1, GPM6B, GPR37, GRHPR, GRM3, GSK3A, HDHD2, HECW2, HHATL, HHIP, HIPK1, HIRIP3, HSPA1A, HSPA2, HTATIP2, HTATSF1, HTRA1, IBTK, IDH2, IDI1, IGSF8, INF2, INO80B, INPP1, INSIG1, INTS1, IPO13, ITPK1, ITPKB, JAKMIP3, JAM3, JUNB, KAZN, KCNH8, KCNJ2, KCNMB4, KIF13B, KIF2A, KIF5C, KLC1, KLF13, KLF9, KLHL4, KLK6, LACC1, LANCL1, LANCL2, LAYN, LGI3, MAL, MAP6D1, MARCKSL1, MBNL2, MEGF10, MEIS1, MOBP, MOG, MPDZ, MT-ND5, MTMR10, MTMR7, MYRF, NACAD, NAV3, NBR1, NCAM2, NCKAP5, NCOA7, NFASC, NR4A2, NRARP, NRGN, NRXN3, NSMCE4A, NT5DC1, NTM, NUDCD3, OMG, OPALIN, OTUD7A, PADI2, PAF1, PAIP2B, PAPSS1, PAQR8, PARP1, PAXBP1, PCCB, PCDH9, PCED1A, PDE1A, PDE1C, PFKFB3, PHACTR3, PHAF1, PHF1, PIEZO2, PIK3C2B, PIK3R1, PIP4K2A, PLAAT3, PLCH2, PLCL1, PLEKHG3, PLEKHH1, PLP1, PLPPR1, PPFIBP2, PPP1R21, PRKACB, PROX1, PRR18, PSAT1, PSD3, PSME4, PTPDC1, PTPRD, PXK, QKI, RAB33A, RALGDS, RAPGEF5, RBP1, RBP7, REPS2, RGS1, RHOU, RNF13, ROGDI, RPAIN, S1PR5, SAMD4A, SAMD4B, SAP30BP, SBF1, SCARB2, SCD, SEMA3B, SEPTIN4, SGK1, SGK2, SH3TC2, SHTN1, SIRAL2, SLAIN1, SLC12A2, SLC22A15, SLC31A2, SLC44A1, SLC45A3, SLC6A9, SLCO1A2, SLITRK1, SOD1, SOX10, SPNS2, SPOCK1, SPOCK3, SPP1, SPTLC2, SRCIN1, SREBF1, SRGN, SRSF4, ST18, ST3GAL4, ST3GAL5, STAMBP, STAT2, STK39, STRN, STXBP3, STXBP6, SYNJ2, TAF11L6, TAF11L8, TCIM, TCP11L2, TECPR2, TF, THBS2, TIMMDC1, TIMP2, TIMP3, TJP1, TMEFF2, TMEM125, TMEM128, TMEM144, TMEM151A, TMEM165, TMEM59, TMEM98, TPPP, TPPP3, TRAPPC10, TRIM36, TUBA1A, ULK2, UNC5B, UNC5C, USP16, VLDLR, VSTM2B, VWA1, WIPF1, ZDHHC9, ZNF536, ZNF592, ZNF595, ZNF652

Column: 41392_2026_2794_MOESM14_ESM.xlsx-ST13_1-PD_SC9
Genes (66): ADAM10, ADARB2, ADGRL3, ANKIB1, APLNR, ARHGAP23, ARL6IP5, ATP6V1H, BAG6, CSDE1, EIF4H, FBXL5, FEZ2, FGF1, FOS, GLUL, HDGFL2, HECTD4, HSD17B4, HSDL2, HSPB8, HTT, HUWE1, HYOU1, IAH1, IFI16, IGIP, IGSF8, ITCH, ITGB4, ITPK1, ITPKB, ITPRID2, IVD, JUNB, KCNMB4, KIAA1143, KLC1, KLHL4, MT-ND5, OPALIN, PDE1A, PHACTR3, PIK3C2B, PLEKHM2, PLP1, PPP6R2, PRMT2, PSMB4, R3HDM2, RBP1, RCOR3, SAMD4B, SAP30BP, SEPTIN2, SLC45A3, SOD1, ST3GAL5, TAF11L6, TIMMDC1, TIMP2, TMEFF2, TMEM125, TMEM141, TPPP, USP16
